Paper: PMC12847704
Source: Rummagene, which extracts columns of genes from supplementary tables. Genes are given as human symbols even where the study used another organism, and not in the table's order.

Column: 41420_2025_Article_2937.nxml-Table_1-Name
Genes (7): SRSF6, SRSF5, SRSF2, SRSF1, SRSF4, SRSF9, SRSF3
